Gene lists read by software from the paper's tables and supplementary files (Rummagene). Names were converted to human gene symbols, whatever the organism studied; row order is not kept.

Genes (6): ACE2, ACTB, BSG, GAPDH, NRP1, TMPRSS2
Column: 12987_2023_Article_479.nxml--ACE2

Paper: PMC10598911
